Paper: PMC9780084
Source: Rummagene, which extracts columns of genes from supplementary tables. Genes are given as human symbols even where the study used another organism, and not in the table's order.

Column: bcd-21-0160_supplemental_tables_supp1-32.xlsx-Table_S4_RNAindel_genes-Table_S4_List_of_75_genes_screened_in_calling_pipeline_from_RNA-seq_BAM
Caption: Click here for additional data file
Genes (25): CBL, PHF6, KDM6A, IKZF1, NRAS, KRAS, CEBPA, ASXL2, CCND2, CSF3R, ETV6, ASXL1, GATA1, NPM1, IDH2, MYC, CCND3, NF1, EP300, CREBBP, JAK3, EZH2, KIT, FLT3, GATA2

Column: bcd-21-0160_supplemental_tables_supp1-32.xlsx-Table_S4_RNAindel_genes-Unnamed_1
Caption: Click here for additional data file
Genes (25): SMC3, ZBTB7A, HNRNPK, PDS5B, ARID1A, DNM2, RAD21, RB1, TP53, CCND1, BRCA2, MGA, RUNX1, NOTCH1, STAG2, GIGYF2, TET2, KMT2D, ZFP36L2, SETD2, IL7R, KMT2C, PTPN11, WT1, U2AF1

Column: bcd-21-0160_supplemental_tables_supp1-32.xlsx-Table_S4_RNAindel_genes-Unnamed_2
Caption: Click here for additional data file
Genes (25): UBTF, CBFB, ACTB, ATF7IP, ERG, NCOR1, CDKN2A, BCOR, BCORL1, IDH1, GATA3, JAK2, CHD4, SUZ12, SETBP1, DNMT3A, MYCN, CTCF, NSD2, PIK3R1, BRAF, DHX15, SF3B1, ATRX, USP9X

Column: bcd-21-0160_supplemental_tables_supp1-32.xlsx-Table_S7_Target_probe-Unnamed_4
Caption: Click here for additional data file
Genes (358): DNMT3A, NSD1, TTC19, BAP1, FGFR3, WAC, PHOX2B, MIEN1, PTPMT1, MYCN, LEF1, GNAS, PDGFRB, ALK, STK11, SDHB, TTC17, HRAS, DICER1, SDHA, GINS2, CD200, C12orf43, TP53, AKT2, NIPBL, CSF3R, BAZ1A, KDR, DCTN5, DNM2, GLI2, SAMD9, CASKIN1, BMPR1A, STT3A, TPPP2, PTPN2, MYBL1, NCOR1, ACVR1, PDGFRA, AKT1, NF2, ZFP36L2, TLX3, EPCAM, FGFR1, UTP23, XBP1, WT1, INO80, SNAPC5, DUS4L, CFAP126, AKT3, ZBTB7A, SLC48A1, KLF4, CCDC127, CCDC12, SDCCAG8, BTG1, HNRNPK, NUP98, GFI1B, ZEB2, TBR1, MLLT10, NPM1, SLC4A10, NRAS, RBL2, THADA, RPL22, ERBB4, DERL3, SMARCB1, NOTCH2, PALB2, TRMT2A, KMT2D, H3C2, CDK6, MAPK1, JAK3, MYC, MLH1, SHANK2, PLAG1, CDKN2B, PIK3CA, SDHD, BRCA2, PGAP2, H2AX, EXT2, LEMD3, SMARCD1, SIX2, SMARCC1, TAL1, SIX1, PTEN, GATA2, KBTBD4, LENG1, ARID2, SHOC2, CDKN1A, TSC2, TET2, PAM16, MAX, H3-3B, TRAF7, LTO1, TCF4, ZNF384, SH2B3, RPL5, GATA3, TMEM127, H3-3A, SF3B1, RAF1, NT5C2, KCNMB3, TOX, SMARCA4, CBFB, PGAP3, UBTF, CNOT3, ID3, EED, MAP2K4, NSD2, SH2D2A, PKD1, RNF40, RET, BRAF, INSRR, GSE1, MAP2K1, CDKN2A, PIK3CG, ERG, NDUFB2, PAX5, CPM, SUFU, CHEK1, CFAP119, SMARCE1, UBA2, FAM20A, PTCH2, RAVER2, MAP2K2, HNF1A, CHD4, ASXL2, ETV6, SUZ12, ATM, PIK3CB, FLT3, TOE1, ATR, NTHL1, RAD21, HDAC7, SETD2, CNNM2, MDM2, MLLT1, RERGL, TCF3, CHURC1-FNTB, LDB1, HDAC2, MUTYH, TSC1, PCBP1, CBARP, TSPAN31, DNAJB4, NDUFS3, ACRV1, ARID1B, ELANE, PIK3CD, NBEAL2, FAT1, JAK2, BRCA1, ASCC3, PTPRD, EPM2AIP1, EGFR, D2HGDH, MSH2, NDRG2, STAT5B, GNB1, GNAQ, POLD1, ERBB3, SMO, KLLN, MRE11, SBNO2, GFI1, PDS5B, BRPF3, EZH2, NUTM1, BRPF1, ACTB, OTX2, ABL1, MYB, ARHGEF40, RIT1, SMARCA2, KRT222, ZNF217, GNA11, IDH2, PIK3C2G, KMT2C, TBL1XR1, CSF1R, NR3C1, PIK3R2, MEF2D, TAL2, MGMT, MGA, JAK1, TLX1, EBF1, TERT, FBXW7, NKX2-1, SHH, CCND1, IDH1, PCDH8, RUNX1, SOS1, IKZF1, TIMM8B, FBXO28, ASXL1, C11orf65, PIK3R1, NF1, MKRN2, LZTR1, CDC73, MPL, IL7R, MYOD1, ATF7IP, PPM1D, CREBBP, USP7, ADD3, RAG1, PRKAG1, COG5, ETFRF1, PTMA, KRAS, SETBP1, ARID1A, PRKAR1A, ZMIZ1, SPAG9, EP300, DHX15, MDM4, IKZF3, CIC, NBN, CTNNB1, CTCF, SUMO2, CDK4, PTCH1, BCL11B, NUP214, SMAD4, ANKRD49, DGCR8, H3C1, RB1, RAD50, PTPN11, DAXX, KMT2A, CDH1, FNTB, LATS1, CDKN1B, IFTAP, H3C3, IDO2, GABRA6, TCF7, SAMD9L, ELF1, SDHC, SDHAF2, ERBB2, KLK1, NTRK1, CEBPA, VHL, NTRK3, GLIS2, APC, WRAP53, ANKRD26, FGFR4, PMS2, RAG2, CSDE1, NOTCH1, MYL1, SMARCD2, CBL, FUBP1, FGFR2, CCND2, MEN1, FOXO3, KIT, DMBT1, MSH6, U2AF1, DROSHA, CDKN2C, FH, POLE, SMC3, MET, LMO2, CCND3, CDKN1C, CHEK2, FIP1L1, NTRK2, FBXO11, HOXA10

Column: bcd-21-0160_supplemental_tables_supp1-32.xlsx-Table_S8_fusion_genes_CICERO-Unnamed_2
Caption: Click here for additional data file
Genes (48): NSD1, ETV6, SOS2, RUNX1T1, ERG, GLIS3, NCOA2, DEK, TCF7L2, E2F4, MLLT10, CSTPP1, FUS, POLE, ELL, SFPQ, CBFB, IL7R, BRAF, SH3KBP1, TRA2B, RUNX1, NUP98, UQCC6, CEBPA, TEC, CBFA2T3, RAP1GDS1, MLLT3, IGK, NPM1, KMT2A, IKBKG, EWSR1, KDM5A, KAT6A, RAD51B, NF1, VTI1A, PICALM, NFIC, NUP214, IKZF1, HOOK3, DAAM1, GLG1, P2RY8, AFDN

Column: bcd-21-0160_supplemental_tables_supp1-32.xlsx-Table_S8_fusion_genes_CICERO-Unnamed_7
Caption: Click here for additional data file
Genes (64): BCL11A, DEK, PICALM, RUNX1, MPP1, GLIS3, NSD1, RAD51B, KAZN, RUNX1T1, PRSS36, SAFB, HOOK3, MPZL2, MLF1, ZFP36L2, RHOT1, EPC1, JKAMP, CBFB, RAP1GDS1, NUP214, UBE4A, ERG, TCF7L2, CBFA2T3, SH3KBP1, MLLT10, AFF1, ELF5, BCL11B, AGO1, ARMC3, IL7R, CRLF2, ZFX, FUS, GPR87, NUP98, BRAF, USP2, PGAM5, LRP6, KDM5A, NCOA2, ATG13, GLIS2, KMT2A, MECOM, CDK6, MPZL3, VTI1A, ACD, MYH11, ELMO1, CEBPA, GFI1B, RFWD3, MLLT1, AFDN, NOM1, CCND2, MLLT3, ELL

Column: bcd-21-0160_supplemental_tables_supp1-32.xlsx-Table_S11_cis-X-Unnamed_2
Caption: Click here for additional data file
Genes (29): SLFN5, PLSCR1, C2CD4B, FAT1, ITGB3, CD8B, DDOST, DYNLT5, BCL11B, FCRL1, LIN7A, CFH, MNX1, FGFBP2, TLX1, NKG7, FCRL6, FOXF1, GNLY, VAT1L, GSS, TMEM176B, MECOM, MPPED2, ANKRD36, FOXC1, CES1, HMGCS1, GTF3C5

Column: bcd-21-0160_supplemental_tables_supp1-32.xlsx-Table_S12_SNV_indel-Unnamed_2
Caption: Click here for additional data file
Genes (1724): PPP1R12C, SGCD, BCAR3, ZNF311, PRSS33, GPR101, SPRR2B, ZNF618, GLT8D1, BAX, CER1, HELZ2, NOVA1, PBX3, NKAP, ATP6V1A, FBXO33, ZNF865, URI1, ROPN1L, UBR4, SLFN11, SUZ12, HHEX, SLITRK2, OR13C5, MAP2K6, OLFM2, MAK, PNISR, SLC8A2, CCDC171, EEFSEC, MEF2C, KRT7, SETD2, RRBP1, PSMC1, OLAH, SCN3A, SLC29A4, SEZ6L, STX7, POLD1, HDC, CCND1, NTRK3, GATAD2B, ADGRG4, HBEGF, SULT1A1, RBFA, SPATA2L, NECAB2, PTHLH, SFMBT2, AMN, TTLL3, FOXC2, ALKBH5, TSHZ2, TMEM120B, ADGRB1, ATP2B3, CDH8, LMNB2, DIAPH2, ZC3HAV1, ANKRD31, PAX7, PLG, KIF13A, TMEM74, ZNF470, RSF1, PPDPFL, PCSK2, GRIP2, SLC30A7, PDE4A, ASXL2, ADH7, GRHL2, SYT6, AKR1B1, COL4A5, ZCCHC4, COQ8A, SOWAHA, DHX33, HUNK, FAM193A, ZNF625, PCBP1, PTPRF, BRWD3, KCNC3, DOP1A, PRKDC, ARHGEF19, TMEM120A, DCAF5, CBX4, BPIFB4, PRPF40A, KIT, TOPBP1, CPLANE2, FBXO38, GHRHR, ATXN1, FGFR2, YJU2B, MCM5, RRAD, RNF31, PCGF5, SH2B3, SLC13A2, PRRT3, TTC17, CLEC11A, SLC41A1, RFC1, MAD2L1BP, AXIN2, KCNV1, PCDH11Y, CDC42BPB, KLHL23, CREBL2, MCFD2, TSPAN14, FLRT3, ZNF804B, RAF1, PPP1R26, TAF5L, KATNAL1, ISM1, UVRAG, CD101, RND1, TMEM92, CAMK2D, DHX15, NR1D1, DTNB, SV2C, SIGLEC1, SEPTIN1, BICRA, TLR8, RYR3, TFEC, ELOVL5, KCNK5, SCAMP2, DENND5B, DGKI, CHD1L, CDH1, ADGRB3, PAX6, AP2B1, TGFBRAP1, FOXN2, S100A7A, BRWD1, AHNAK, SLC28A3, CTSD, TMEM9B, XKR8, CAMKV, DDX41, ARHGAP32, SP4, C9orf72, ENPP1, PYGM, NR2E3, SMIM12, FNDC3B, AP1B1, PEX2, ARPC4, ZNF770, IDH2, ELOVL3, KATNAL2, MBOAT1, MET, CLMP, FAM50A, MMP26, OSBPL3, SLC5A12, ADGRA3, TOP3B, MYO15A, PSD2, ETV1, HIPK2, DENND1C, INMT, MAMDC4, DNER, FBXO34, TCF3, SPRY3, DENND4B, NIPSNAP3B, CLGN, PSD4, CRPPA, COL5A3, LCE1E, ZNF396, ALG8, CORO7, SPIN1, AHNAK2, OR5D16, CHRNA7, RNF40, EPHA5, MAU2, ZNF260, LDLRAD3, MAN2A2, LAMA1, DLGAP2, BIRC2, STXBP5L, COG5, DIP2A, ARHGAP6, LRRC34, ANKLE1, SMARCAD1, CYP4F11, TPRA1, THOC7, TP53BP1, BRD4, SLC10A3, SLCO6A1, MYCBP2, DNAH8, RPIA, NRG3, TXNDC11, RELN, DCAF4L1, ZNF74, ITCH, EIF4A3, ATOH1, KLHL14, OR13F1, PRPF8, RSL1D1, ADHFE1, TBC1D25, SELENON, BRCA2, RYR2, MMP19, ANOS1, ACAP2, PLAAT5, GGA1, FRMPD4, ZP3, HRAS, RAI2, NIBAN2, NUP98, PGP, SLC19A2, XPO7, XKR4, SEC61B, PCDHB2, GCK, MMP15, IARS1, LRRC66, RRP12, UBE2K, PIK3IP1, GLI2, BEND2, JMJD6, RTN1, BRSK2, PCDH15, GLRA3, LGI4, LGI2, PCDH7, RNF115, SCN4A, PRR35, SENP6, KIAA1614, RNF43, WDR41, WNK2, DSP, OLFML3, KNDC1, NGFR, UBA2, DESI1, HMBOX1, H6PD, SLC44A5, ANKRD30A, CXorf58, FAAP20, SCARB1, GCC2, ASB10, ZDHHC8, MPZL2, ZNF783, PHF6, GPC1, TPD52, HLA-DQB2, SPARCL1, ZZZ3, PRMT7, ARMH1, TTC39C, SNRK, LCOR, TRIML1, MMP1, ZFHX3, ETV5, SPDYE8, SGMS1, CMTM3, SH3BP4, CSMD2, SLCO3A1, BCAR1, CNKSR2, C2orf72, ASXL1, ABCA3, FLNC, FERMT1, NR4A1, CUBN, LAMA5, INSIG1, YWHAQ, ACADSB, ZNF808, TAF4B, THSD4, RBL2, C9, ZDHHC12, GPATCH1, ANKRD12, SMR3B, GLIS3, PRAMEF12, DDIT4, FAT4, ABHD15, OR13J1, NRDE2, TEX14, ASB7, ABCC1, PTCH1, CYP21A2, CLVS2, PLXNB1, SLC9A5, TRAF7, GAK, CLVS1, ICE1, ZNF517, SV2B, GXYLT1, NFKBIE, TCFL5, LETM1, BAIAP3, TOX3, DPY19L4, HS6ST1, KRAS, KLHL34, ZNF454, MYO1C, CCDC74B, CBL, MRPL3, HIF3A, RRAS, NBPF9, FBXW2, SPTBN5, MID1, CDX1, NCKAP1, MICALL2, BRD8, SLCO1B1, SFRP2, ME3, GTF2A1, ODAD1, NOX5, OSM, STAM2, IGIP, RPL5, B4GALNT4, NBEAL2, SORBS1, ARHGEF39, LDLRAD4, CCDC68, HOOK3, ZNF789, MORC1, A2ML1, HRH4, C19orf47, ZNF664, CFAP100, SLC27A5, LZTR1, APOOL, PRAMEF4, RNF123, TTC33, CBY2, KL, ARFGEF3, PITPNM3, PCDH18, GPR75, RAB3C, RAC2, LHX8, NCAPH, PRICKLE2, ISYNA1, IGFBP5, MRPL30, TMPRSS15, ACTC1, SIM2, BRINP3, MINDY1, BRAF, SHISAL1, IL1RAP, NRAS, SHROOM2, TADA3, SEC22C, CLCF1, TBL1X, NACC1, AQP1, SCN9A, NAGLU, PLXNC1, LIN28B, NEB, BRAP, ASB1, ERP29, ZSWIM4, FCF1, ADAMTS20, SPEG, ADAM18, RBFOX1, NFX1, ACSS1, ATRX, HIP1R, ERRFI1, NAV2, SYNE2, ZNF541, PYDC1, HNRNPDL, ITIH2, LRSAM1, IDH1, ADAMTS15, ZNF573, ZMAT1, TOM1L2, ZC3H7B, NUP37, IRAG1, COL13A1, SPRYD7, VWDE, IER5L, RAD54L2, DDX19A, BAHCC1, DAGLB, LRRC24, RFT1, NANOS2, STK3, TLE4, ZNF462, IGF1R, OPN3, ALG12, MPDZ, UBXN4, PCDH19, POP1, PCDHB11, BAZ2A, IFNLR1, PAQR9, METTL15, ENTPD7, ROPN1, MTSS2, SLC13A1, TMUB1, GPR137, FANCM, SRP68, SLC30A2, GCH1, USP27X, DOCK9, STIL, AHR, STXBP5, FAM135B, EIF4ENIF1, ZNF662, SH3BGRL2, HACD4, PRTG, TP63, SLC17A6, RXFP1, PIK3CG, ERBB4, ATP2A3, TACC2, DSG3, MGAT3, SLITRK5, TSPYL6, HSP90AA1, PCDHB4, AK9, CCSER1, NFE2L2, ULK4, RGSL1, LMBRD2, FLG, LPA, ZNF337, CD200R1L, CELF6, KRT5, ADGRL3, ANKLE2, ASPH, HNRNPA2B1, RANBP10, CA13, OR4D5, STAT5A, PTPRG, FPGS, PHB1, CFAP418, SF3B1, COL16A1, ZNF516, IRF4, VSIG10, SYNRG, KPRP, THAP1, RNF39, ABLIM3, HDAC4, INPP5K, HNRNPA0, TUSC1, OBSL1, BRAT1, ZNF7, CCNG2, UNC5A, PCDHAC2, RWDD2B, USP19, MYBL2, RTCA, CEBPA, SOX4, PCDHGA11, NDUFS4, FAM20C, HEMK1, NOTCH4, CDC42BPA, ANXA3, RPS2, SEMA3G, KIAA1671, TSPAN10, NHS, ABL1, GTF2F2, F7, ADAM2, METTL13, CEP120, KRI1, CRX, LARP4B, CD69, IRS2, TSPYL2, RIBC1, ARHGAP28, CHPF, DIPK2B, MYH9, TMX4, CATSPERE, SMARCA1, PPP4R3A, TRPM5, CKAP2, ZEB1, CERKL, FBXO48, NR2F2, COL1A2, NLRC5, USP31, TRRAP, SH3GLB1, H3C11, SBNO2, SOD2, TDP1, CMKLR1, PRKCG, LHFPL1, TNS3, FCRL5, HK2, SEMA4D, TET1, CCDC47, CHEK2, TBC1D30, TMEM181, FBH1, CABIN1, NAP1L2, ZBTB7A, DNAH1, C8orf33, RHOQ, FKBP10, ZNF780B, SYT12, TENT5D, FLII, GNA14, ENTR1, SUMO2, NFIB, MEGF11, BCOR, ARNT2, ITGA3, COL11A1, SHROOM3, RGS19, APC, SAE1, TBC1D1, CD84, AP3D1, MGAT4C, AMBRA1, FSD1, ZNF554, CPZ, RMI1, ELL3, RINT1, PYROXD1, DLGAP1, GLS, PIK3C2A, CFAP47, ITPRID1, TULP3, RAP1GAP2, TET2, TCP10L, YPEL2, S1PR1, KLKB1, LTAP1, NDFIP2, IL1RAPL2, OSGEPL1, DPF2, IGSF3, C4BPA, PTGFRN, UBE2QL1, RASGRF1, NTSR2, LSP1, SPCS3, MICAL2, SF3A1, CATSPERT, LUZP4, OSGIN1, KRTAP26-1, RSBN1L, AEBP2, TTC3, KCNG3, MAN1C1, SLC28A1, POLR1A, KRTAP4-9, HSD3B2, ZNF14, MOGAT1, TMEM132B, CD22, CENPE, SLC38A10, GLMN, KANK1, AMPH, TMEM167B, NPM1, OR4C46, LRIG1, ELF4, ZNF775, ZNF609, NLE1, RIMS2, UCP3, ABCG1, GATA2, SLC4A1, ZNF714, ANXA7, SRSF3, FAT3, LEO1, ALDH1A3, ERAP2, RHOJ, SALL3, GBA3, TUBD1, LARP6, ZFP42, IVNS1ABP, KCND1, ZNF195, ZNF208, RAB3IL1, ZNF335, TLCD4, FYTTD1, LCNL1, CACNA1S, NLRP12, DLEC1, CARHSP1, CAPN9, IL18, ATF7, GLIS1, MYOM2, RPL22, FASTKD5, DPP6, NUP210, PPP1R3A, PACS2, AKT2, CLEC4C, XPNPEP3, REV1, RPS6KA6, CLDN1, GLI3, POLE, RBMS2, C11orf87, ANKRD53, ATL3, CLCN5, SHCBP1, PHF21A, IL7R, ANKRD33B, SLC30A8, APOL6, NR3C2, TM4SF18, ELP4, COQ7, TP53, KLHL6, PLEK, IL1A, SNX10, ALPK3, TMTC1, SHBG, RNF146, USP26, TEAD1, ZIC4, ABCC9, SAMD8, CNTN6, OBSCN, VPS37D, CASR, OR4X2, CEP68, AQP4, RAB33B, GRK5, PRKCA, ELAPOR2, SEMA6A, PPP1R12A, LRP1B, YEATS2, TMBIM4, MYCN, RBBP8NL, RNF141, MXRA5, FBN1, FANCA, VPS13B, HOXA5, KLF11, AKAP11, HIVEP1, NR2C2, CLEC12B, ADGRE3, GPR37, PSMF1, GORASP2, BMP8A, OR1S2, ATOSB, GCN1, BSN, MRPL4, CTNNA2, ARHGEF1, PSMG4, MED16, KIF21B, CMTM2, ARSA, NUDCD1, SLIT2, ELL2, CD2AP, RBBP4, OR5B21, LHX9, ADCY9, NFKB2, LMTK2, CNOT7, ASIC4, ITGA11, SEC62, CAMTA1, REC114, ACACB, PUDP, CYP4V2, MED13L, DCAF11, PBRM1, ZNF91, RAP1GAP, PCED1B, SYNPO2, GNG3, ADAM19, HASPIN, PRDM6, SUPT16H, ZNF548, FIGNL2, SDK1, SLC67A2, CPNE9, FLCN, SMIM3, KCTD21, B3GAT3, FER1L5, NUP210L, IGBP1, ADCY2, PIP5K1B, CLK3, GYPE, CASP10, UPF1, EPX, FANCF, SPON2, CDADC1, FHDC1, SHLD2, CFAP65, JAK3, TAP2, TREML2, NSUN7, ABHD14B, RFPL4B, TRARG1, DICER1, NOSIP, LRP2, DNM2, FOXE3, LMF1, SYT1, FBXL18, KCNU1, SCAF4, DNMT3A, DNLZ, KMT2C, PTPRH, CHST8, VAX2, FBXO11, RNF166, ZNF341, LRIG2, BMPR1B, SLCO1A2, BRINP2, SPATA31G1, MOCS1, SAMD3, KRTAP2-4, CLIC2, ZNF85, HUWE1, PLA2G12A, TAF7L, SECISBP2, CILP2, AKNA, SLC12A3, SCP2, EFNB1, FBN3, C1orf141, PIK3R2, CCIN, RHOBTB1, RXRG, NAA16, GIGYF2, ITGB2, EDC3, HYDIN, CHST4, PDIK1L, RPL31, ATP6V1C1, EPYC, SPTB, DRC5, WDR44, SMU1, DGKG, FOXP4, ACP4, PIP4K2B, MMUT, ARFIP1, PPP6C, LINGO3, RIPK2, ARFGEF2, AACS, PODN, MATN4, CCDC141, FBXL7, OSBPL6, ERF, RHOV, AHRR, RADX, PIR, SLC43A1, FGGY, FOXRED2, CPT1A, TBXAS1, AKAP1, TRIM67, CBX5, SNAP25, THSD7B, ZNF329, SREBF1, ZFP90, RBM20, EPOP, LMTK3, TECRL, SRPRB, CAB39L, MUC16, PTGFR, H1-4, LRTM3, ARHGEF10L, DMD, IKZF1, SMS, SLC39A12, USP22, CEP85, CHST10, EIF4G3, USE1, LCE1B, C1QC, COL9A3, FBXO30, MACO1, GARIN6, TRIP11, NOD1, NES, EFCAB6, YDJC, SYNGR1, OR10A6, NUDT16, AQP6, STRA6, VEPH1, RAB11FIP2, DHRS7C, PIK3R5, PLPPR4, MTCL3, IL10RA, RELL2, MKLN1, PLA2G2D, C1QTNF4, TMCO5A, TRIM24, PLAUR, CCNT2, KCNC1, GREM1, CEP41, ZBTB33, PRDX5, KLHL9, MRPL15, SLC6A1, VWA7, SLC5A9, ALX4, DOK4, BCL2L11, FAM3A, RIT1, AKR1C3, GOLGA8A, OTUD6B, HECTD4, DTX4, MAP3K6, TRAK2, EFCAB12, BTN3A2, CYP4X1, UQCRB, RHPN1, TMEM268, ARHGAP24, CCDC97, LYRM7, HOXB2, NPTXR, PHACTR4, GRIA4, APRT, DAP, ETV6, ADCY1, ABAT, TPSD1, KCNMA1, ZSCAN4, PPP2R1B, GABRD, ZNF444, PCDHA2, ZNF121, DNAH5, TBC1D2, ACP5, MBP, HDAC1, TAL2, MAGED2, IFITM3, ZFP36L1, EIF4B, KCNG4, RAD21, CCM2L, LRRC10B, DDR1, RALBP1, ZNF267, MOV10L1, XIRP2, MAG, TMEM177, ASH1L, HNRNPU, APOB, JAML, MIDEAS, HMGXB4, TRIM2, KAT2B, FOXH1, MAST3, KLF12, SLC26A6, ZBTB47, WAC, ZNG1F, ALS2, PRPF38B, GMIP, CLMN, INSYN2A, BMAL1, ARHGEF12, SNX9, ITGA7, GNB1, RPL6, DNHD1, NUDCD3, LRRK2, PCDHB7, SZT2, SLC5A8, MDFIC, RNFT1, MYOG, SVEP1, LAMC1, N4BP1, FOXA2, RNF213, PHRF1, SHANK1, KRTAP19-1, COX4I2, GRIA2, MPST, BMP1, ZSWIM8, PRMT2IP, MXI1, UBA1, FER, ATG2A, TOMM34, DFFB, OXGR1, PIEZO2, PLPPR3, AFF4, RNF2, CDKN2AIP, ZNF365, SEMA5B, ASAP3, AGTPBP1, MEF2D, IRGC, ZNF839, NFASC, EPHA8, IYD, ADGRA2, ST8SIA4, ACTB, TMEM52B, CACNA1G, PXN, BRF1, ERC1, SON, LHCGR, LAMP3, PML, VWA5B1, TAB2, MAGEA1, HNRNPH2, C14orf132, FZD9, KSR2, SATB1, DMPK, XIRP1, SSBP2, UGP2, NLRP4, LLPH, AQP9, SLC6A19, HAND2, SPEN, SNW1, PTPRD, PIH1D1, BOD1, DCAF4L2, PPP1R2B, SACK1G, KIF4B, OAZ3, PKIB, PIGV, RPAP1, HRNR, DNAH6, SPECC1, MAP3K19, PPP3R1, NAA15, PKNOX1, MKRN3, ZGRF1, IDH3B, PIGS, ARF1, NUP155, NDRG3, PMS1, ZNF831, ZDHHC3, SC5D, S1PR3, DCST2, DCTN5, TPM1, ARF6, UTP3, TAPT1, VAMP2, FAM111B, CD109, NFIX, ABCA4, GPR26, KDM4A, MAP10, SPAG9, RNF145, DOCK1, TCF20, ZNF420, ARL17A, C6orf47, POTEF, PXDNL, SPTBN4, MINAR1, TRIB3, TRMT13, SNX33, MARCHF4, TRIM52, ARHGAP35, CRTAC1, HDIP1, CRIP3, TSC22D1, PPP1R16B, ZNF236, SREBF2, PARP9, MMP28, SIPA1, HSPB8, ZNF518A, CHPF2, ZMAT3, ZFAND6, TIMP3, LRRTM1, IRF8, THOC2, LAMB3, MAP3K20, ARB2A, STX3, BASP1, IFFO2, LARP1B, TENM2, TSPAN32, HNRNPK, MKI67, PTPN11, COL7A1, ALDH4A1, RDX, ARPC1A, RUNX1, SLIT1, NGEF, MYO9B, MYB, ADGRV1, NTSR1, IL15, ACTR3C, ABI3BP, SLCO4A1, NPC1L1, TNPO1, CFAP58, CACNA1I, SLC35D1, FER1L6, PEX5L, TTN, SETD5, PCYOX1, GBA2, RIPK1, LZTS1, RBP5, THTPA, EZH2, ADGRF5, NF1, JAKMIP3, FARP2, EP300, DYNC1H1, VPS13D, TSNAXIP1, KATNIP, PIWIL2, DYRK1A, GDAP2, SHPK, WT1, MTIF3, SLC29A3, ZNF704, GRSF1, OR8B4, MLXIPL, GPM6B, SLC6A14, PADI2, GULP1, MAP3K15, SPDL1, KCNH2, POLG, RTL1, FITM1, HEXIM1, COL21A1, FAM181A, MYO9A, SRCAP, HOXB8, CAMSAP2, NXPE1, DOCK6, ACAD10, MEIS1, NTNG2, FUT9, TMEM59L, NDUFB6, XCR1, SPG7, DMXL1, CNOT3, NSUN2, TTC27, ERCC6, JUNB, PLXND1, SHE, MYL1, TCF25, BTAF1, GM2A, CADPS2, NOMO3, NPHP4, BDP1, ARHGEF7, PIAS1, ZXDA, NCKAP5L, NLN, SCG2, ASCC3, TPR, SAFB, SYCE3, FGF8, TBX5, CECR2, SCN11A, MYH2, CCND3, ZNF441, CTSB, FLT3, OTOGL, ALG9, KDM1B, SRPX2, CSAG1, MUC4, COP1, HS6ST3, TASOR2, SGCA, UGGT2, SH2D3C, TINAGL1, ASTN1, SEPTIN10, AGPAT2, CDH4, OR51D1, TARBP1, AKAP8L, NHLH2, SLC18A3, WWP1, MYC, GTPBP3, CXCR3, ORC3, PCNT, FBXO45, FAM167A, CFAP74, SLC7A5, TMEM26, MEGF6, LRRC2, ADAM12, PCLO, RWDD1, GRM3, UBR2, PKD1L3, RTKN2, KBTBD11, CYP8B1, BTD, MTA1, LPO, JAKMIP1, TM7SF3, SPHKAP, CASP14, MIF4GD, ZFP36L2, DENND4C, PHLPP1, LHFPL4, ABCC5, DYNC1LI2, WWP2, TFCP2L1, DPP10, ERMN, ACTR3, KLHL24, MAP1A, HPSE2, PALLD, SLC3A1, NSD2, ZNF354A, DCDC2, ACBD3, PSMB2, EPN1, GAP43, BCL11B, SETMAR, TTBK1, SLC24A2, RPTOR, JAK2, TXNIP, IL36R, ZBTB38, EIF1AX, PHOX2B, KDM6A, PFN3, PDS5B, DNPEP, GEMIN5, PCDHGA3, SORBS2, C2CD2L, TJP1, DIS3, CELF2, SLC39A6, PIMREG, ZIC1, CLPTM1L, DNAJC30, IQSEC2, NRBF2, ALDH1L2, LIMS1, GSE1, BTLA, STX6, CEBPB, HOXB6, OGFOD1, MAGEA3, CBFB, BCORL1, AFAP1, MLF1, TOR4A, NSMCE4A, IRAK2, PSG1, EMILIN3, TMPRSS6, RNF7, DERL3, DMAC2, MGA, COL8A2, ADGRG2, HSPA12A, RPS3, TRAF3, AGBL4, NCOA1, CR1, ZMIZ1, USP9X, PDCD5, UNC50, ZNF492, NOTCH1, ANKRD27, TENT4A, ZNF829, SNX11, KRT73, PPP1R9A, ZNF737, PHLPP2, PTPRZ1, SP1, PWWP3B, LMX1B, PRKAR1B, LZTS2, MTHFR, WDR12, C2CD4C, ZFYVE28, RB1, DGKQ, NUDT18, CTBP1, MPL, NHLRC2, CREBBP, AREL1, LRRC27, CNST, SYTL1, STIM2, MSLN, CDK16, SLC14A2, TPMT, TNS1, CEP20, LRRC40, DNAH11, CIP2A, FAM111A, BOK, DOCK2, PCSK9, RAB6B, ISOC2, LOX, VENTX, NFE2, SLC29A2, PPP1R12B, LRATD2, NOL9, ZC3H4, MAPRE2, F11, LPIN2, DENND4A, VARS1, CNTNAP5, USP36, ITM2B, NSD1, DTWD2, GNAI1, ZC3H11A, ZNF407, ODAD3, ARID1A, CHAT, MUC12, HMCN1, IL2RA, CHST1, TPPP, COL17A1, PIGW, ECD, GALNT1, TEK, TRAPPC10, ZNF486, SNAP47, DLGAP3, SPTLC3, TECTA, DPEP1, FAM53C, PLXNB3, SLC7A2, FREM3, CPLX4, TNFSF13, CCDC9B, ARHGEF2, NAIF1, SARDH, MICAL3, ARRDC3, ZDBF2, ROR1, OR10H4

Column: bcd-21-0160_supplemental_tables_supp1-32.xlsx-Table_S15_GRIN-Table_S15_Significantly_mutated_genes_in_the_relapse_AML_cohort_indentified_by_GRIN_genomic_random_interval_model
Caption: Click here for additional data file
Genes (38): FZD9, WT1, IKZF1, PICALM, MYH11, BCOR, PHF6, KMT2A, RUNX1, NUP214, TP53, SETD2, PTPN11, MLLT10, NUP98, ASXL2, MLLT3, NDE1, CCND3, CBFB, NF1, CEBPA, HNRNPK, DEK, ETV6, FLT3, UBTF, AFDN, NTSR2, NPM1, TMEM177, NSD1, RUNX1T1, TSNAXIP1, ZFP36L2, RAI2, NRAS, IDH2

Column: bcd-21-0160_supplemental_tables_supp1-32.xlsx-Table_S16_germline_mutation-Unnamed_2
Caption: Click here for additional data file
Genes (80): RAG1, CDC73, MAF, NUTM2A, VPS13B, IDH2, PDGFRA, LCP1, SLC45A3, XPC, FGFR2, FANCI, KDR, RB1, FLCN, WT1, MYB, SLC34A2, ABCA4, CDH11, SAMD9L, RAB27A, BRCA1, MLH1, RET, LAMA5, RAD51B, POLE, VHL, MSH2, CHCHD7, NBN, SDHA, SUZ12, KLK2, RAD51C, NTRK1, PCM1, MYC, CDH1, RAD51D, DDX41, RANBP17, FANCM, ATIC, PCSK7, ACSL6, EPS15, MC1R, ELK4, FANCA, DNM2, BLM, PTCH2, PICALM, EP300, PMS2, POLH, BRIP1, RUNX1, FHIT, SNX29, ECT2L, LRIG3, TYK2, MSH6, IDH1, FLNA, KMT2C, LZTR1, KDSR, MUTYH, TMEM127, SPECC1, CDAN1, APC, AFF1, PINK1, CANT1, NCOA4

Column: bcd-21-0160_supplemental_tables_supp1-32.xlsx-Table_S18_SNV-RNA-Unnamed_4
Caption: Click here for additional data file
Genes (69): IL7R, BRAF, NCOR1, ETV6, IDH2, NOTCH1, TET2, GATA1, JAK3, NSD2, GATA2, HNRNPK, BCOR, DNM2, CDKN2A, CEBPA, BCORL1, KRAS, ZBTB7A, CSF3R, NPM1, CCND1, STAG2, CBFB, IDH1, MYC, ATF7IP, SMC3, ATRX, U2AF1, NRAS, PHF6, ASXL2, PTPN11, KMT2C, ZFP36L2, DNMT3A, ARID1A, MGA, EP300, USP9X, RUNX1, PIK3R1, WT1, SF3B1, IKZF1, BRCA2, CBL, TP53, JAK2, KIT, MYCN, CCND2, GIGYF2, FLT3, SUZ12, KDM6A, CTCF, DHX15, RB1, NF1, KMT2D, ASXL1, RAD21, EZH2, CCND3, CREBBP, PDS5B, SETD2

Column: bcd-21-0160_supplemental_tables_supp1-32.xlsx-Table_S19_CICERO_RNA-Unnamed_2
Caption: Click here for additional data file
Genes (101): PAPOLA, NSD1, RPF2, INO80D, MLLT6, RAP1GDS1, ENO1, DEK, EWSR1, NCOA2, IQGAP2, PRDM16, STAG2, ZMYND8, KAT6A, TCF7L2, BRD3, BCR, ZEB2, AFDN, GLIS2, VPS13B, MLLT1, RBM15, FUS, RUVBL1, RUNX1T1, BCL11B, NFIC, ANGPT1, VPS41, KDM5A, NCBP2AS2, MLLT3, PICALM, ERG, NUP98, MYB, BRAF, UQCC6, CREBBP, P2RY8, E2F4, ACTN3, GLIS3, CEBPA, MRTFA, GATA1, SCAMP1, ATP8B4, IKZF1, IL7R, DNAJC1, TEC, EP300, FLI1, NUP188, CELF1, CBFA2T3, SH3KBP1, UBE4A, IGK, ETV6, MLLT10, RUNX1, ELL, PLEK, ARFIP1, NIPBL, MECOM, GATC, HOXA11, GATA2, CBFB, HOXA7, MYH11, SFPQ, GLG1, NUP214, SOS2, ABL1, TRA2B, DAAM1, KAT5, NPM1, RAD51B, IKBKG, HOOK3, VTI1A, KMT2A, HNRNPH1, PHF21A, POLE, DDX3X, RBPJ, LZTS2, MN1, ZFP36L2, AFF1, NF1, ACTN4

Column: bcd-21-0160_supplemental_tables_supp1-32.xlsx-Table_S19_CICERO_RNA-Unnamed_7
Caption: Click here for additional data file
Genes (128): GFI1B, SDK1, ACTN4, ARFIP1, NCOA2, ZBTB7A, ELF5, MLF1, ERG, MLLT6, INO80D, NOM1, CEBPA, FUS, MTAP, HOXA7, AFDN, GTF3C6, GATA2, IL7R, USP2, EPC1, KAZN, MANEA, RAP1GDS1, HOOK3, DDX3X, PAPOLA, CCDC28A, NSD1, RBM15, ELMO1, PGAM5, DNAJC1, MLLT1, BZW2, KDM5A, GPR87, SAFB, COX6A1, PHYHD1, ELL, NIPBL, RBPJ, BCL11A, ARMC3, MAP2, NUP98, LRP6, MLLT3, ANGPT1, HNRNPH1, MPP1, CBFB, HOXD13, BCL11B, DEK, HOXB7, MPZL2, STAG2, VTI1A, GATA1, HOXA11, TCF7L2, BRAF, CBFA2T3, JAML, RUNX1, IQGAP2, HOXB8, AK7, GLIS2, RUVBL1, MRTFA, ACD, SEPTIN6, ZFP36L2, SARNP, VPS13B, CRLF2, NUP214, RFWD3, BRWD3, SH3KBP1, CREBBP, PICALM, HOXB9, PPP6R3, RELA, JKAMP, PRSS36, MYH11, PRDM16, BKGD, NPM1, CCND2, ZMYND8, RAD51B, PHF23, AGO1, EP300, CBFA2T2, SLC25A18, CDK6, FEV, ENO1, AP3B1, AFF1, NCBP3, UBE4A, RUNX1T1, MPZL3, ETV6, RHOT1, CD164, ZDHHC14, MLLT10, SKAP2, FLI1, HHEX, MECOM, BCOR, POU2F2, ZFX, KAT6A, KMT2A, ABL1, GLIS3

Column: bcd-21-0160_supplemental_tables_supp1-32.xlsx-Table_S22_UBTF-DEG-Table_S22_Differentially_expressed_genes_in_UBTF-TD_AMLs
Caption: Click here for additional data file
Genes (390): GOLGA8A, ATP8B4, CHST2, IFIT1B, HOXB9, RASGRP3, TENT5C, TCEAL9, SLC7A11, CPA3, STRIP2, APOL4, SKIDA1, NCS1, PRODH, HBM, TRIM15, NDFIP2, GPLD1, AIF1L, TMOD1, HEPACAM2, SEC14L4, C4B, ITLN1, MAP7, STYK1, CPNE8, ANK1, GXYLT2, FHL2, NFE2, DEPP1, SLC25A39, CYSLTR2, NRG4, SNX22, ABHD5, RHD, HOXB4, SLC14A1, BMPR1B, PURA, KLHDC8B, NKX2-3, TFRC, CHAC1, AHSP, SCHIP1, C4A, CALCRL, REXO2, CTSG, KRT18, CTTN, VWA5A, SMPDL3B, ALDH5A1, YES1, DNAJC6, LRG1, CDH1, ERFE, RAP1GAP, SLC2A1, ARHGEF5, POGLUT2, DLGAP5, SLC18B1, SH3TC2, HBG2, ALCAM, CLNK, ST6GALNAC4, KIF26A, TNS1, KCNH2, BLVRB, LCT, AKAP19, JHY, PTGDS, MYT1, KEL, FCER1A, MTCL1, ANKRD18B, RIPOR3, FGFR3, LEPR, SACK1A, PRKAR2B, IL12A, MDGA1, GATA1, GPR146, ART4, TRIM58, ZNF273, USP44, ANO7, RAB6B, SUCNR1, LTBP1, PIEZO2, ATP6V0A1, BIK, CABLES1, PFKM, TGM2, PPBP, ARHGAP22, HBD, RNF152, PTH2R, MYLK4, RFESD, NAALADL2, LXN, BPGM, HOXA6, HBG1, TSPAN5, SDSL, ACSL6, MYO5C, SPNS3, MGST1, NIPA1, RBM38, ABCB6, SPTB, TNNT3, C9orf43, TNXB, ANKRD18A, OSBPL6, SLC2A4, SPTLC3, SLC40A1, DHRS13, AMMECR1, RHAG, FN3K, YPEL4, MED12L, RHCE, FGFRL1, OAT, FOXC1, FRMD4A, DYTN, SMIM1, PF4, SELENOP, GTSF1, GOLGA8B, STAB1, CD36, PRDX2, RSAD2, TMCC2, BEND6, MMP2, CYP7B1, GYPB, ARHGEF26, CAPRIN2, PAQR9, IGLL1, MEGF11, COL4A5, CLU, CPEB4, SLC6A19, DOCK1, CDK14, HOPX, RGS3, BCAM, GYPA, CLIC2, TSPO2, CR1L, AQP1, NPL, POSTN, SOX6, CA2, CA1, TMEM144, PANX2, UROD, MBOAT2, SLC6A8, ST6GALNAC1, BMX, NINJ2, MINPP1, MSI2, GDF15, ATP7B, PLEK2, FANK1, PROK2, DNMT3B, MFSD2B, CCSER1, IRX3, CD80, SLC44A4, ALAS2, CD59, BIVM, DNAH14, OR2W3, PIP5K1B, ATP1B2, CAPN5, HBQ1, NAALADL1, ICA1, SLC25A37, ZNF385D, PRDM16, KLF1, SPTA1, CIBAR1, SPINK2, BHLHE41, ACSM3, TAL1, MICALL2, HOXB7, SLC4A1, GCSAML, DHRS11, HBA2, MPV17L, HOXB5, OCLN, CYP3A5, PLEKHH3, AK1, SORBS1, APOC1, ADD2, ADGRG3, MORC1, CCDC149, ATP7A, CFD, XIRP2, IGIP, C1orf116, TLCD4, RUNDC3A, BCL2L1, A4GALT, AKR1C2, ALDH1A1, MIMS2, CAVIN2, FECH, HOXA3, OSBP2, KRT8, HEMGN, SMAD1, MACC1, EPOR, TFR2, IGSF10, MZB1, GAS2L3, BBOF1, PBK, SYTL4, SNCA, ABLIM1, HOXB2, JAZF1, ABCC4, MSRB3, MAP1A, GPT2, LPIN2, NR6A1, HOXB6, TRAK2, SLITRK4, MGAT3, MDFI, HTRA3, AKR1C3, LRRC75A, ASRGL1, PDZK1IP1, XK, LANCL3, CYBRD1, FZD5, AIG1, DPPA4, KLF5, TSPAN17, TUBB1, ADGRE1, SULT1C4, ARHGEF37, BEX3, CAPS2, STRADB, DYRK3, MYL4, HOXB3, FAXDC2, SH2D1A, VWF, CA3, CYTL1, EPB42, ST8SIA6, MARCHF8, FHDC1, TPM1, SLFN14, TUBG2, FAM81B, PBX3, CAT, GCLM, CTSE, DMTN, ITGB8, TAFA2, TSPAN32, GPR27, FLACC1, AQP3, PGF, SLC22A5, GCNT2, CHIC1, LDLRAD2, GFI1B, SHISA4, HMBS, CPEB2, MFHAS1, PHOSPHO1, SLC6A9, HOXB8, HOXA7, PIR, SELP, EIF4E3, PROM1, TRIM10, SELENBP1, PDGFD, PDE3A, NATD1, MKRN3, RNF182, MPP7, KLHDC8A, CLCN4, SLC16A9, NFIX, PPM1H, ADGRG1, CCNA1, SH3BP4, ACHE, TMEM217, HBB, CLIP4, ACKR1, HSPA4L, AZU1, AMN, SMIM5, TTC8, LONRF2, HBA1, TESC, TENM1, TLN2, GYPE

Column: bcd-21-0160_supplemental_tables_supp1-32.xlsx-Table_S22_UBTF-DEG-Unnamed_6
Caption: Click here for additional data file
Genes (297): PRAME, RAB15, IL10RA, MTMR11, FAM171A1, CCND1, THNSL2, CALHM2, ADAMTS7, TP53I11, TNF, NHERF2, RELL2, ARTN, MRAS, PIMREG, SLC12A9, MAP3K20, BMP2, FAM114A1, RASGRP4, PDE4A, DCHS1, GPC1, MMP14, CD48, PAPSS2, PPP1R14A, MTSS1, FAM50B, PLD2, RGL1, HOMER2, SLC18A2, HDHD5, EGR2, EGR3, THBD, CYP46A1, LAMB3, SHANK1, DGAT2, TGFA, WHRN, CACFD1, SNRPN, KIF3C, ARC, TPPP3, EFEMP2, MS4A7, FHL1, SIGLEC9, SOWAHD, MCAM, CD70, NEURL1, LAMC1, CACNB1, ULK2, TUSC1, RTL5, HPGD, CEBPD, EPHB3, TMEM121B, EHD4, SGK1, ZNF467, MYCL, HLA-DQB2, PDE2A, NRP1, ADAMTS3, CRIP2, ZNF704, MACROD2, ENC1, CLEC5A, NRSN2, FLT4, LOXHD1, CLEC4E, TSPYL5, MARCO, SPINT1, KIF26B, AGRN, ARL5C, GPR153, RPL39L, SPAG6, TNFSF9, MEST, NR4A1, PPFIA3, SGPP1, CLIP3, ALPK3, PLEKHG3, LILRA6, SERPINF1, NID1, CPAMD8, TBC1D9, CDK20, ARHGAP31, CACNA1H, HPGDS, QPCT, MMP17, MS4A4A, SH3PXD2B, PAM, SRD5A1, VAV2, FBP1, ARHGAP21, SHD, GNG2, CLEC2B, FPR1, LOXL3, SPRED1, CCDC50, PRTFDC1, RCOR2, GPR12, SYN1, SPTBN5, GSTM5, RRAS2, RADIL, CCDC85C, COL8A2, PMP22, C5AR1, AMIGO2, LILRB1, NRGN, CD93, PRXL2A, DAGLA, ESAM, GAS7, LPAR6, H2AJ, HGF, AMOTL1, BCL6B, FLNB, LRRC25, NDRG2, M1AP, TGFB1I1, DPYSL2, TRPM4, LILRA2, GALNT14, TPST1, HLA-DOA, AR, MEIS2, MS4A14, ZFYVE9, SCD, PRAG1, DOCK4, VANGL2, MEX3A, SIGLEC7, KIRREL1, AGAP1, MSLN, ARAP3, PTPN13, DLGAP3, DNAJB5, SMAGP, GATM, PODXL2, KCNK6, IFITM3, EPS8L1, C5AR2, PLXNB3, LRRC75B, PINLYP, IQGAP1, RHOB, LILRA3, RRAS, RAB33A, TGFBI, AADAT, S100A10, COTL1, SDC4, LILRB3, CTSH, SPINDOC, MYRF, SERPINB8, ST18, APP, TMEM117, IRX1, NMT2, APOBR, SLC2A6, ZNF703, ZNF385A, AFAP1, PLPP1, MLF1, AFDN, EMILIN1, LRP3, FCGR2A, KCNH3, FXYD6, NFAM1, SNTA1, MYEF2, SYTL3, LRP6, SNX33, FILIP1L, CYP2S1, VASH1, RBFOX2, BAIAP3, SLC15A3, ADM, CD14, ANXA2, GNG11, ECM1, KCNE5, PFKFB2, GRAMD2B, FBLN2, S1PR3, PLEKHG4, GABBR1, F13A1, MARCKSL1, CD1C, ATXN1, PRRT4, MAPK7, MMP25, ATP10A, ANO8, PBX4, CERS4, TMEM176A, EPN2, SYCP2L, TMIGD2, PARD3, PXDN, PCDHGC3, NRP2, RNFT2, CXCL16, ADGRL1, SIAE, GLT1D1, TSPAN7, LILRB4, SERPINH1, PPP1R3G, KCTD15, HECTD2, RPS6KL1, KCNC3, GRK5, ANXA5, ADCY9, PLEKHA8, FAM111B, PKP2, NLRC4, RTL8A, TMEM176B, SLC7A7, CACNB3, TPPP, CDCA7, SSC5D, LPAR5, ARPP21, SLC4A7, TLNRD1, RAB11FIP5, TLCD5
